Paper: PMC7483344
Source: Rummagene, which extracts columns of genes from supplementary tables. Genes are given as human symbols even where the study used another organism, and not in the table's order.

Column: nihms-1603460.nxml--Gene
Caption: conditions. This approach resulted in an overall diagnostic rate of 12.3% (21/170 = 12.3% [**Table 1**)  Cases for which integrated analysis of metabolomic and WES data supported the diagnosis of inborn errors of metabolismTJP2HetSLC13A5c.680C>T (p.Thr227Met)c.1475T>C (p.Leu492Pro)DDCc.260C>T (p.Pro87Leu)PAHc.805A>C (p.Ile269Leu)GAMTACADSABHD5ABATc.1393G>C (p.Gly465Arg)UROC1c.638T>G (p.Phe213Cys)PDHA1PEX6TRMUc.680G>C (p.Arg227Thr)ALDH5A1c.1597G>A (p.Gly533Arg)MTRc.2473+3A>G (N/A)ALDH7A1c.1279G>C (p.Glu427Gln)HSD17B4c.1210–11C>G (N/A)ASS1c.1118C>T (p.Lys277Arg)MUTc.1531C>T (p.Arg511Ter)
Genes (18): TJP2 ASS1 ABAT ALDH5A1 PEX6 DDC UROC1 SLC13A5 GAMT MMUT ACADS HSD17B4 PAH MTR ALDH7A1 TRMU ABHD5 PDHA1

Column: NIHMS1603460-supplement-Supplemental_Data.xlsx-Supplementary_Table_1-Unnamed_4
Caption: and variants of uncertain significance in genes associated with known inborn errors of metabolism (**Supplementary Tables S1**)
Genes (71): HSD17B10 DMGDH MCCC2 PEX16 UROC1 PCCB PGK1 TALDO1 DHTKD1 AUH GALT SLC13A5 ACADSB HIBCH DPYD FAR1 ACADL GAMT GLDC ABCD4 MOCS1 ECHS1 MTHFR BCKDHA D2HGDH TRMU SUCLG1 PEX1 ACADM ALDH7A1 PAH ABAT MMACHC ABHD5 CPS1 SLC6A19 GCH1 NAGS AASS MMUT ABCC8 PDHA1 PEX5 SERAC1 PEX2 PEX3 LIPA HSD17B4 OXCT1 DGAT1 PEX26 HTRA2 UPB1 PEX13 SLC22A5 MCCC1 ARG1 BTD PEX6 ALDH5A1 LIPT1 ACADS ALDOB HPRT1 TJP2 DDC ASS1 ACY1 ALDH4A1 MTR GLYCTK

Column: NIHMS1603460-supplement-Supplemental_Data.xlsx-Supplementary_Table_2-Unnamed_4
Caption: and variants of uncertain significance in genes associated with known inborn errors of metabolism (**Supplementary Tables S1**)
Genes (72): MTR FAR1 SERAC1 DGAT1 SLC22A5 GLYCTK ABCC8 PEX1 PGK1 ABHD5 LIPT1 TRMU BCKDHA PEX6 DHTKD1 PDHA1 BCKDHB ALDOB GAMT MCCC1 HSD17B4 PCCB OXCT1 D2HGDH ACADSB NAGS ASS1 BTD GALT TALDO1 ACADM ABAT SLC13A5 DPYD PEX26 DDC CPS1 MCCC2 PEX16 HSD17B10 MTHFR ABCD4 GLDC LIPA UROC1 MMACHC AASS PEX13 AUH ACADL HPRT1 TJP2 ALDH7A1 PEX5 HTRA2 ALDH4A1 UPB1 MOCS1 ACY1 HIBCH PAH SLC6A19 SUCLG1 PEX2 PEX3 ECHS1 ARG1 DMGDH ALDH5A1 ACADS GCH1 MMUT
